Paper: PMC11794139
Gene lists read by software from the paper's tables and supplementary files (Rummagene). Names were converted to human gene symbols, whatever the organism studied; row order is not kept.

Column: 41557_2024_1686_MOESM11_ESM.xlsx-Exponential_decay_fitting-Exponential_decay_fitting; 41557_2024_1686_MOESM11_ESM.xlsx-tau_vs_l-Droplets
Genes (10): F12, F10, ATP5PF, F7, F2, F11, F3, F9, F8, F5
